Paper: PMC12288965
Gene lists read by software from the paper's tables and supplementary files (Rummagene). Names were converted to human gene symbols, whatever the organism studied; row order is not kept.

Column: jciinsight-10-189503-s041.pdf-1-Antibody
Genes (10): STAT3 ANGPTL4 JAK2 SP1 CD9 HIF1A TSG101 GAPDH AKT1 HSP90B1
